Gene lists read by software from the paper's tables and supplementary files (Rummagene). Names were converted to human gene symbols, whatever the organism studied; row order is not kept.

Genes (221): A4GALT, ABHD5, ABHD6, ACAA2, ACOT2, ACOX2, ACSL5, ACSM3, ACSS2, ACY1, ADAMTS12, ADGRG2, ADGRL3, ADRA2C, AGPAT1, AGPAT3, ALCAM, ALDH6A1, AMACR, ANKRD12, ANKRD36C, APC2, APOL1, APOL3, ARHGAP4, ARHGAP45, ARHGAP9, ARPC1B, ASB16, ATP6V0C, BATF, BCKDHB, BEAN1, BIRC3, BOD1L1, BRSK2, BST2, C22orf23, CCDC85B, CCDC86, CCL27, CCR7, CD40, CD8A, CDC42EP5, CERS4, CERS6, CLDN5, CLDN8, CLMP, CPT2, CPXM1, CRMP1, CRTAC1, CTNND2, CUX2, CXCL10, CXCL9, CYGB, CYP39A1, CYTH4, DAG1, DENND1C, DHRS9, DOCK10, EIF1AD, EMILIN1, ETV7, EVA1B, EXOC3L1, F12, FAM222B, FAM234A, FAXDC2, FERMT3, FOXC1, FSTL3, G0S2, GABRA4, GAS2L1, GATA2, GATA6, GATAD2B, GBP5, GJC2, GLYATL1, GNAL, GPHN, GPR132, GZMB, HACL1, HAGHL, HBB, HELB, HIPK2, HK3, HLCS, HSBP1L1, HYAL1, IFFO1, IGFL1, IGSF22, IL3RA, INHBA, INSIG1, IQCK, IRF1, ISM1, KLK1, KLK14, KNSTRN, KRT13, LAX1, LIPE, LPCAT3, LTB, MASP2, MCCC2, METRN, MGST1, MMP17, MOSPD2, MUC1, MXRA8, MYO1F, MYO1G, NLRC3, NLRC5, NOS3, NRIP2, NTAN1, NUDT7, OLAH, OPN1SW, OTX1, PAFAH2, PCDH17, PDZK1, PERM1, PITX1, PKDCC, PKIB, PKN1, PLA2G2A, PLIN2, PPFIA1, PRF1, PRRX2, PSMB9, PTGDS, PTGIR, PTH1R, PTX3, PWWP2B, PXMP2, RAB37, RARRES2, RCN3, RGL4, RGMB, RGP1, RNF185, RORC, S1PR4, SAMD9L, SC5D, SCARF2, SEMA6B, SGPP2, SHMT1, SIGLEC1, SLC16A8, SLC1A7, SLC25A17, SLC25A23, SLC25A35, SLC26A3, SLC27A2, SLC31A2, SLC51A, SLC9A1, SNAP29, SNX22, SOD3, SPRN, STAB1, STMN2, SYN2, TBC1D10C, TECR, TGFB2, THRSP, TLR5, TM7SF3, TMEM121, TMEM140, TMEM164, TMEM204, TMEM266, TMPRSS11E, TNFAIP2, TP53INP2, TRIM24, TSSC4, VAV1, VWA1, WASL, ZAP70, ZBED3, ZBTB20, ZC3HAV1L, ZDHHC9, ZFHX4, ZIC1, ZNF136, ZNF189, ZNF43, ZNF667, ZNF675, ZNF775, ZNF787
Column: DataSheet1.docx-11-gene

Genes (22): AOX1, CCR5, CD274, CHRNA1, ESRRG, GRIN3B, HBA1, HLA-B, HPRT1, ITK, JAK3, LCK, LIPE, LPL, LTF, MMP3, NNMT, NOS1, NOS3, PLA2G2A, SLC47A1, TNFSF13B
Column: DataSheet1.docx-13-Targeted_genes

Paper: PMC12375577
